Paper: PMC11252833
Gene lists read by software from the paper's tables and supplementary files (Rummagene). Names were converted to human gene symbols, whatever the organism studied; row order is not kept.

Column: PHY2-12-e16124.nxml-TABLE_1-Gene
Genes (10): IL1B CCL3 CCL20 CSF2 CCL2 IL23A IFI6 NCF1 EBI3 CCL1
